Gene lists read by software from the paper's tables and supplementary files (Rummagene). Names were converted to human gene symbols, whatever the organism studied; row order is not kept.

Genes (67): PALM, ATP1A1, CREB3L1, PAK1, CRY2, PRR7, POLE4, LRRC4, CCDC85A, WIZ, SEZ6, SYNGAP1, SCN5A, FHOD3, GPRIN1, SAMD1, ADGRB2, MAP3K10, PCDH1, CBX7, NPTN, SLC8A2, KIF3C, NRG3, RAB11FIP4, C2CD2L, PCSK2, TENT4A, TMEM63B, GALNT14, IP6K1, PPP3CB, TEDC1, ASPHD1, SYNGR1, SMAP2, THAP8, FAM174B, PRKACA, SORCS3, IQSEC2, ZDHHC14, DACT3, RETREG2, CCDC157, ADGRL1, SMAD3, MADD, MGAT4B, AMIGO1, FBXL19, CTXN1, RPUSD4, SYP, OLFM1, DIAPH1, KCND3, MBD3, ATP2A2, UBE2O, CELF5, LRFN4, HYOU1, HDAC5, FEZF2, PGBD5, SMARCC2
Column: pbio.1002558.s005.txt--Targets_Ensembl_ID
Caption: expression profiles of its predicted target genes, within a cluster (right; S4 Data and **S5 Data**)  The correlated TFs and their potential targets.The cluster information, correlated TFs, and their potential targets are shown in the first to third columns, respectively.(TXT)  Click here for additional data file

Genes (68): TMEM63B, SCN5A, ADGRB2, CTXN1, DIAPH1, SMARCC2, SYNGR1, ADGRL1, PALM, IQSEC2, FHOD3, CCDC157, UBE2O, LRRC4, PAK1, C2CD2L, MGAT4B, KIF3C, POLE4, PRKACA, PCDH1, MAP3K10, SLC8A2, GPRIN1, MADD, MBD3, FEZF2, RETREG2, PRR7, NPTN, PPP3CB, ZDHHC14, THAP8, SORCS3, HYOU1, NRG3, CELF5, SMAP2, SYP, ATP1A1, SEZ6, SMAD3, GALNT14, WIZ, LRFN4, CBX7, SYNGAP1, SAMD1, ASPHD1, IP6K1, OLFM1, PCSK2, RPUSD4, TENT4A, KCND3, FAM174B, HDAC5, ATP2A2, CREB3L1, CRY2, PGBD5, TEDC1, FBXL19, CCDC85A, MLLT6, DACT3, RAB11FIP4, AMIGO1
Column: pbio.1002558.s005.txt--Targets_HGNC_ID

Genes (5): C3, C4A, C6, C5, C2
Column: pbio.1002558.s003.txt--Cluster_ID; pbio.1002558.s004.xlsx-Data_for_Fig_2D-Cluster_ID; pbio.1002558.s004.xlsx-Data_for_Fig_3C-Cluster_ID; pbio.1002558.s004.xlsx-Data_for_Fig_4A-Cluster_ID
Caption: (A) Hierarchical clustering of 1,775 genes differently expressed between autism cases and unaffected controls (**S3 Data**)  Genes differently expressed between autism cases and unaffected controls.The cluster information, gene ensemble ID, and gene HGNC ID are shown in the first to third columns, respectively.(TXT)  Click here for additional data file

Genes (1731): ASCC3, SORCS3, RBFOX1, CBLN4, PNMA1, SAP30, UBL4A, CFDP1, MRAS, TMEM150C, WASF1, NEK1, SUSD4, SHC4, CAMKK1, RPL30, KLHL35, SIRT1, FEZF2, GTF3C1, XPNPEP1, OSBPL11, PFDN2, MKLN1, ADGRL1, CHPT1, SLC14A1, RCAN2, RNF187, CCDC124, HAUS5, ATP1B3, TMED6, DTX4, CCDC157, DOK1, BANF1, RBFOX3, C2CD2L, BCAS1, PHF24, AAGAB, CLMN, ZFTRAF1, TLR4, MAPK13, FHOD3, EEF1G, PTPRC, ECI2, BRPF3, EGLN3, CNNM1, CNOT6L, PPP1R11, ASPHD2, LARGE1, XKR8, CREB3L1, TREX1, GCDH, NRN1L, ATP5F1B, ASCC2, PPP5C, TCEA1, RIOK2, IWS1, RPL19, RTL8B, CIAO2B, TFPT, AMER3, LRFN4, NUDT5, SLC2A5, DUSP18, PGP, SH3GLB1, CCNG1, ZBED8, CSRP2, ZNF146, SLC25A14, COPS7A, DUSP3, CRYL1, TMCC2, SYNGAP1, ALAS1, PP2D1, ADAM23, FMO5, BABAM2, TIAM1, ITPR2, KEAP1, SGPP2, DDR2, WDR55, STYXL1, SUPT20H, ZNF467, SLC25A32, TMEM62, PLCG1, PPP2R1A, RBM28, MVD, OLFM1, FREM3, DNAJC4, ST7, HDDC2, ABCD4, FAIM, TMEM179, CADM3, NFE2L2, SH3BGRL3, AHNAK2, CRYBB1, GORASP2, SYBU, ARF3, RPL23A, TPT1, N4BP3, PCNA, FOXJ2, VPS26B, IRF2, SMIM30, ZNF580, PGBD5, FNTA, LPAR6, DGCR2, DHDDS, SSH3, TAGLN3, FAAP20, FAM241B, STOX1, LPCAT1, RAB35, JAK1, TAF4, TSPYL5, MTCH1, ATG9A, RPS3A, NFATC3, ZNF274, DEXI, SCRG1, KBTBD7, SNTA1, RPS6, ZMYND12, SLC25A43, RPL6, RGN, PCDHA2, METTL25B, DRAM2, APBA2, PPP3CB, NVL, THY1, H2AC6, CD86, ZNF579, TSC22D4, CKAP4, KCTD18, ESYT1, CYBB, ABCF1, GTF3C6, DCAF12L2, CTIF, PGK1, MAEA, SLC5A6, RAP2B, MRPL51, NDRG4, ZNF691, FSTL4, NAT10, MATN2, SLC25A34, IFT25, CECR2, MKRN1, ACSL3, NT5DC2, PTGES2, VEGFB, GNA12, XRCC3, RTN1, POP5, HMG20B, SLC6A17, AP1S1, GP1BB, FBXO31, TMEM35A, SLC38A7, KIAA0319, EXTL1, UFC1, TMEM176A, TMEM79, WSCD2, TSPAN14, PRX, ARHGAP44, PTPN13, NTSR2, EEF1D, CNEP1R1, APBA1, DRC10, SMOX, ZNF324, LRFN2, VARS1, LHX2, PLEKHM2, ZNF688, ASTN1, EIF5B, TTC39C, ZNF577, SP110, MTUS1, MAGOHB, KCNJ3, CCDC154, CDKN2C, TIMM50, ABHD14B, SCG5, THADA, JADE1, FAM43B, UBE3C, RNF145, CCDC59, HK1, UBE2M, VPS53, ICMT, GALNT18, PSME2, FUZ, RPL5, GDPD2, SNUPN, HERPUD2, PTPN5, RARG, DNAJC5, TRIP6, RPL23, AMBRA1, APLP2, MXI1, DMWD, MMP24, AP3D1, SHARPIN, DCAF13, SERINC3, PAM, ABHD17A, MAML2, RPL32, C8orf82, FAM149B1, MCHR2, MITD1, PSMD3, ZHX2, PPP2R5D, SHISA9, RPL15, ETS2, DDB1, AXIN1, HSF1, PCDHA9, ZDHHC14, EDC3, EIF3E, TMEM130, USP40, RUNDC1, FRY, PLBD2, AP2M1, SLC2A3, ABCG4, B4GALT5, AP5S1, RELB, DNAJC16, PDCL, SPEN, CAMK1D, CCDC159, MAN2B2, MSI1, IGIP, MID1IP1, PNMA3, PTPRO, GPI, PPDPF, MCM7, SNX5, MRPL19, SERINC4, PREP, GPR35, TYW2, MLLT11, PNPLA8, SLC60A1, ADGRD1, WDR74, EXTL3, SLC7A4, PSPC1, SERP1, MSANTD2, LETM2, RNF41, RWDD1, PRIMPOL, THOC1, CIMAP1B, RPS14, MAPK8IP3, CUTC, EVC2, ADD3, LNX1, CMTR2, FAM107A, RPS20, PLPP4, HEPN1, ZIC5, ZFYVE27, PCDHAC2, MZT1, TEDC1, DUS4L, RIMS3, CHST15, WNT10A, PODXL2, TGFBR1, SERF2, JOSD1, SARS1, HNRNPH3, NIFK, YWHAH, ZNF844, SLC16A14, SSR3, MRPS27, ATP6V1A, RBM39, PFDN5, POLR2I, NASP, SLC11A2, ACTMAP, ACSS3, KCNA6, CALM3, NSG1, MGAT3, TACC2, KALRN, SLC1A1, CBLN2, EPB41L4B, PDPN, TRIM35, RNF25, ATCAY, VXN, PHF21A, LMO4, TRIM21, SLC12A6, APP, TMEM132D, RABIF, SPAG16, FAM234B, FAM184A, PYROXD2, ZNF766, MIS18BP1, SPTB, SYP, FAM89B, MTHFD1L, CDC14B, RFTN2, INTS12, LMBR1, MAD2L1BP, VTI1B, ST8SIA5, MICOS10, ETFDH, DLX2, SERTM1, ACVR1B, HCN1, DLK2, IFRD1, SLIT2, ASB8, HNRNPU, PLCE1, OFD1, ZFAND4, CYP2J2, B2M, AIP, SEZ6, RHOBTB3, ERO1A, CGRRF1, MELTF, RHBDL2, ATP2A2, RTP1, ITGB2, NRN1, PAPOLA, TBC1D8, MYBPC1, CLSTN3, MAP4K4, DIPK1B, NDUFAF3, RAB36, FANCL, PAN2, GPR83, TIGD7, GMNN, C1orf216, ZNF497, FRMPD2, RPS9, EMC1, ZKSCAN8, IGSF10, RTRAF, MTSS2, RETREG2, HIGD1B, ATRN, MYO10, SAMD9L, LANCL2, UNG, ANP32B, ECHDC2, SULT4A1, RAB29, VWA5A, IRF3, EPHA5, CTXN1, HK2, MARCHF4, VDAC1, IARS1, IPO9, MYH14, ATG4C, LRRCC1, PCDH8, ALG1, PRKACA, SNAPIN, ANKRD39, ATP1A1, ATP1A3, DYNC1I1, PPP1CC, ITPK1, NAPA, PCBD2, SEC23IP, C4orf50, PARM1, THAP8, HEBP2, CHMP4A, RPS8, KATNAL2, ROBO3, ARF1, FAM135B, FXR1, MOSPD3, PCED1A, RPSA, LSM14A, NOS2, PHF11, KCND3, RPL31, TECPR1, GCK, KLHDC3, FARSA, PTN, FAM131A, ERN1, METAP2, WBP1, ZCCHC7, ADD2, HGSNAT, ANKRD40, CHRAC1, VMP1, ANKRD42, CDH20, SERTAD3, ADCY9, ZNF140, PCDH18, PPM1H, MRPL40, IFI30, MEGF8, SLC8A2, LPAR1, S100B, RIMBP2, SCN5A, ZMAT5, DLGAP1, GNG5, RPL14, DPP6, GALK2, CIAO1, PHACTR3, ZNF706, ADAMTSL5, TYK2, CIB1, CTNNA1, LZTS2, NPRL3, DOCK3, PHRF1, VIRMA, PTPA, MTOR, PNMT, SPG11, TERF2, SLC35E1, DVL1, AASDH, PDGFC, SLC48A1, ADAMTS8, SGMS2, DHRS7B, ZNF415, MAMSTR, PHGDH, UCK2, PKM, MGME1, STON2, CLSTN1, RILPL1, CEP68, GPX3, CAPNS1, ASH2L, MTIF3, MANEAL, RPRM, TP53INP2, PHAF1, DHRS1, TM9SF4, DENND2A, WARS1, TMEM69, SNIP1, MON1B, PRKCB, STK17A, ZNF689, TBC1D24, MDH1, GDI1, PNMA8A, RRP36, CLCN2, MRPS23, MCOLN1, GPRASP2, RAI14, BTN2A2, ATG3, MGST1, LARS2, AGBL4, NECAP1, RGS6, MORN4, HMGXB3, SUSD5, PACS2, ZNF267, ZNF205, BOLA2B, TCEAL3, SPINT2, BTN3A1, HSPE1, WBP11, ITGAX, SMARCC1, TMEM150A, PNMA8B, PKP4, SPR, RHOJ, HSPBP1, RAB11FIP4, DYNC2I2, LIAT1, NME1, PRR14, SPART, DRG2, CTNS, COPG1, C12orf75, DNAJC1, TBC1D22B, PATJ, RPS11, BAZ1A, ST6GAL1, GAP43, PDCD11, ZNF692, CTU1, SPCS2, PGLS, C1orf122, SPTBN2, SAMSN1, SLC6A7, OPN3, ELP4, REPIN1, GET4, EIF3H, MORC4, FAM117A, CYFIP2, TOMM7, TRIM8, MPV17, KCTD1, C2orf76, TMX4, SEC23A, DIAPH1, CTRL, DNAJC14, IQGAP3, ADAMTSL1, EMC2, PPM1G, MGARP, AGER, CFAP90, RIDA, QRICH1, IQCE, CARS2, PRSS54, ZNF768, DLG3, STX1B, TGFB3, SATL1, TESC, GOT2, HIF3A, TNFRSF21, RHOBTB2, STXBP3, STK24, PRPF8, ACTL6A, GLYR1, IGSF3, SPRYD3, GABRG2, COMT, SLITRK1, TBC1D9, RPS19, GRIN2A, ZFAT, PARP4, RPL28, CPT2, HEPACAM, ZNF548, IZUMO4, FBXW9, STBD1, FIGN, NR2E1, FITM2, U2AF1, PKNOX2, YKT6, EMC6, KIAA0513, TAF10, OCRL, DNASE1L2, RPS27L, KPNA6, PRPF19, MAP7D2, EXO5, MPLKIP, DDIT3, HPS6, PPME1, KAT7, NME3, ACADS, BBOX1, SLC17A7, RBBP8, BRCA1, SCN3B, EPB41L3, DNASE1L1, EXOC3, CDK5, C1QTNF3, FRAT2, FAIM2, DISP2, CMTR1, DDAH2, PCYOX1L, KIAA0930, RASGEF1A, DHX32, CXADR, CWF19L1, P4HA1, TRAF3IP3, LGMN, ELAPOR1, TMEM127, PRDX1, RIMKLA, SWI5, PCDHB2, NMNAT2, MAP2K1, HLA-B, SCAMP2, TMEM176B, AIDA, NMNAT3, MAST4, AAAS, ALDH7A1, KDM4A, CWC27, GNPDA1, TRPV1, OSCP1, C6orf136, CERK, MXD4, GRAMD2B, NDRG3, KIF5B, NUDCD2, BEX1, ODAD3, LYN, CKAP2, HSD17B4, PHF19, NDUFS2, PTP4A2, PROCA1, MTMR4, ENTPD6, GNMT, TLN2, ZCWPW1, KCNJ12, CCDC88B, THRA, SLC11A1, TMOD1, MTMR14, PTPRN, MNDA, PPP1R13L, NENF, MCRIP2, FTH1, TENT4A, RPL27A, TCAF1, PIANP, DEPDC5, CARHSP1, DGCR6L, CAMK1G, CELF5, MFSD8, PNMA2, DTYMK, CFAP91, LTO1, IMMT, PAXX, RAPGEF3, DDX24, APPL2, HADHB, PPP1R16A, ACLY, SLC7A9, CRMP1, FAM174C, ESD, SYNGR3, STARD10, ELMOD1, BLOC1S3, NOP2, PIGF, HNRNPA2B1, AACS, GSK3A, PCSK2, NSG2, BSCL2, PTDSS1, FNDC9, HMOX1, TCF25, PRKD1, PABPC3, SEPTIN6, SLC27A1, CBLB, SRP14, TOR1A, YRDC, FRAS1, NT5C2, LDHA, AP2A2, DPH5, SLC25A44, KXD1, HNRNPC, C1orf56, MAPK3, HIBCH, MANF, RNPEPL1, VSTM2A, PDXP, DNAJB4, SLITRK4, MIEN1, DNAJA3, TMEM42, NR3C2, RPS27A, GPRIN1, BCCIP, FABP5, EVI2B, TBCK, CEBPZ, HSPBAP1, ITGA3, MPRIP, ABCC1, REEP1, QTRT2, CADPS, AMFR, DDX19A, GABRD, SNRNP200, GSR, TCF3, BDH2, NGEF, NPTXR, DLGAP2, HTR6, EEF2K, AMPH, HIP1R, NLGN2, DNALI1, CCDC50, MTMR1, CORO2B, NECAP2, EPHX1, ATP6V0D1, TCFL5, CBX7, NAP1L4, SPP1, LRTM2, GNPTG, HNRNPA0, FAM181B, HSPB1, NELFB, HNRNPF, IL17RC, MARK2, C11orf87, ECD, GNL3, EFS, NUDCD3, SV2B, CDH13, ZCCHC24, POLD2, MEX3D, RASGRF1, ARSJ, NPL, F7, TCEAL9, NRBP1, RBM3, FDXR, INA, PDPR, PARVG, APBB3, UCHL1, APMAP, MZF1, ADPGK, WNK2, GNS, MRPL1, VCP, RPUSD4, EIF4EBP3, MRPL37, RPL13, EPN2, TMEM248, ZFAND6, ZNF696, RABGGTB, SLC25A4, CRISPLD1, UCP2, NEFM, ZNF326, CDK2AP2, DOCK1, ZNF383, ANO6, LLPH, ZNF431, GPAT2, HPS3, TMC8, SLC25A1, OTUB1, CD44, PHB1, SYT13, POLE4, OLR1, ZNF350, C5orf22, MARCKSL1, CETN3, DTX2, SOWAHB, ATP6AP1, MARCHF9, SDF2L1, PADI2, RPL4, PSMG1, MCM4, FAXC, EMX2, ENSA, CAMKMT, FIZ1, MLF2, SMC3, TSPYL1, CCDC18, PLXNA2, CLCN6, PRDM2, SCAMP5, NKX2-2, DIMT1, ABCA3, GPC2, UBTD1, KLF15, SOX15, GLT1D1, GBF1, PLIN5, MTRES1, SLC2A4RG, NRSN2, TCERG1L, CCAR2, PLOD3, TCTN1, KTN1, MARCHF11, SLC39A11, SMARCA4, FAU, GPR137, MEF2D, ABHD5, MSRB2, ADHFE1, PCDH1, XRCC6, ZSWIM9, ACOT13, NWD1, MTMR10, KPTN, RAB9A, ALG8, TPBG, PLXNB3, CRYM, PRMT8, PTGFRN, CHMP7, NSMCE4A, METTL13, RPS3, THTPA, GKAP1, HAT1, PITPNA, GALNT17, GABPB2, RPS24, MPST, S100A1, N4BP2, ZFP64, RGL2, TNC, PRTFDC1, IFI6, METTL26, ALOX5, CD300A, COTL1, CGN, SMARCA2, CELSR2, AREL1, PIP4K2C, LAMB1, RRP15, CS, ABHD16A, MBP, ZNF438, PLEKHB1, LRRC73, CTPS1, UNC5A, NNMT, RAB41, TST, LLGL1, STYX, PFKP, SCN8A, DIRAS1, CUZD1, POLR2J, ELF2, CACTIN, ADARB1, FEN1, HRH2, SIN3A, UQCC1, SNAP47, POLR3A, ATPAF2, CPNE1, ARAP1, MTERF2, ARPC4-TTLL3, SOCS6, CHST2, RBIS, MADD, PLPPR2, POLR1D, DMPK, SCRIB, SON, ASPHD1, ZNF444, AFG3L2, SAE1, MRO, LINGO1, RPL36AL, CHRNB2, HDAC5, ATG16L1, ZNF584, SLC25A39, LDHD, SLC8A3, ZNF561, USP5, MYOM1, CWC22, GABARAPL1, EAF1, SMCO4, CAPN5, SV2A, PCBP4, DZIP1, CACNB1, LRRTM4, NETO2, JUP, SLC45A1, ENC1, YARS1, PIGS, ASF1A, RPL11, PLXNA1, MGAT4B, SAMD1, FOXP1, KIF1C, STAG2, IDH3B, JPT1, SMARCC2, VAMP2, MPPED1, PGAM5, SLC25A12, TRIM41, CTDSP1, KCNC1, CX3CL1, PRKDC, MTURN, ENTPD3, TPRG1L, GANAB, CWF19L2, FAH, ARHGEF11, UCK1, PTMA, SRPRA, SLC38A12, PLVAP, SCUBE1, MIER1, PDE1B, TMEM63B, ERBIN, PCYOX1, SPACDR, MYT1L, FAM229A, LHPP, NUP107, CEP104, PRPF3, CCDC85A, SPMIP6, SMAP2, RPS25, KIF3C, PIR, MAP4, EIF2AK2, ACTR1B, LHFPL4, DCXR, RPF1, TBC1D17, RASL11B, CAMKK2, TMEM177, TMEM38A, VPS33A, CTSB, CACNG3, SMARCD3, CAPS, GAS2L1, ARFGAP2, HSPA12A, BCAT2, GEMIN4, TM2D2, SLC39A9, MAGED1, TSPYL4, MEAF6, FAM131C, TOPORS, RNF144B, CREB3, ATP6V0E1, UQCRC1, EED, CALCOCO2, HAUS6, SLCO2A1, ACTR1A, YTHDF2, VEZF1, DCTN1, FOXK2, COQ8B, SLC12A5, TFEB, TTLL12, PRKD3, PTPRF, TBL1X, HDAC1, TTLL4, SOS2, PEX2, MAZ, FBLN7, B3GALT6, RPL37A, ANXA6, OST4, SUGT1, ESF1, RANBP3L, SLC29A1, NUP37, PCDHA12, TJAP1, PRPF38B, FHL2, ASPDH, ZBTB45, AP5B1, AGPAT1, MOCS3, PHYHIP, FGF14, GLI1, TAFA1, RNF181, ADAR, GGA1, SYTL1, DACT3, RRAGA, GNAZ, H2BC5, NRG3, DDX59, RBM14, CSF3R, FLVCR2, MEIS1, SIRT2, DYNC1H1, TRMO, NDP, PHPT1, SLC37A3, PDE9A, RBM4B, DDOST, MRAP2, MSH6, ZNF404, DECR1, SNRK, RIT1, ANXA5, CHSY3, CARD9, UBE2O, MCRIP1, HIPK2, VRK2, SIPA1, LRRC20, MRPL33, SIRAL1, CLEC2L, ZBTB47, PTDSS2, SOAT1, GALNT14, MANSC1, VPS39, PUM1, ATP9A, RPL35, SEPTIN2, ZNF394, PDE2A, SEZ6L, FGF1, IP6K1, PPIL6, UBXN10, CHDH, HYOU1, PFKFB4, SNX6, H2BC21, TSC22D1, CD99L2, SH3BGR, GARS1, TDRD3, IL17D, CDK18, HLA-DRB5, MDH2, PVR, ETNPPL, TMEM219, SAR1B, ADPRM, RNF19B, TMEM218, JOSD2, ARFGAP3, SLC16A9, KIF13A, ZNF511, IQSEC2, SARDH, TMEM80, QKI, SNAP23, ABLIM2, NACA2, MESP2, PI4KA, ACTR3B, TLR1, ACAA2, RAB6B, MTCL1, ZNF512, ZFYVE21, CACFD1, SH3PXD2A, DNAJC11, PIK3AP1, VPS37B, FTL, SEPHS2, PHETA1, SVOP, CPSF4L, PIBF1, KCNB2, ZNF554, SLC25A41, NOL7, CHAF1A, FLOT2, NFX1, PBX3, ENOX2, ADGRB2, EXOSC8, RPS15, KIAA1549L, GALNT11, NFKBIB, ZNHIT1, KLHL29, RNF26, CHGB, ATP2B3, CIAPIN1, TESPA1, NPTN, ACACB, BGLAP, INTS4, KIF16B, RAB3A, LYAR, SALL1, ITPR1, GRTP1, GPSM2, GLOD4, CHRM1, RUNX2, THSD7A, BLM, PAK1, IFI16, ZNF771, COX20, TRIM32, ATP6AP2, CUX2, DRP2, OSBPL10, INO80E, ACADVL, BFAR, MRTO4, RFXANK, ADAM28, FYCO1, GPSM1, CLN5, NDN, PCDH19, ICE2, RPLP1, SYT7, PSEN2, WIZ, GABBR2, TMUB1, MRNIP, GRIK5, ALKBH7, ATP6V1B2, SMAD3, XPO7, ABCF2, AP1M1, DUSP16, HARS1, FYN, MICU2, RFLNB, HMGB2, GBP3, ASPRV1, TSPAN9, C20orf96, SLC25A3, VSTM2L, HPCA, HMBS, GON4L, TUBB2A, STXBP1, NTNG2, HLA-C, PNPT1, B4GAT1, NDRG2, RGMB, ISOC2, RPL12, NR2F6, PAQR6, SAYSD1, INKA2, ZNF181, CC2D2A, LRRTM1, PRC1, FBXL19, CSMD1, RUBCN, EMID1, AKT2, ACOT4, PCNX4, LYPLAL1, TCAP, LZIC, AVEN, CEP152, TJP3, BTN3A2, PTK2B, ARF5, POLR2A, NFYA, POMP, SMPD3, VAMP4, WDR59, NDFIP1, WDR5B, ACOT7, CABLES1, TIMM9, TBX6, FBXW4, ZNF672, RHOV, CRY2, CCDC184, SFT2D1, AMIGO1, ATP6V0A1, APBA3, SGF29, SFXN1, CIB2, TMEM54, BTN3A3, ADCY1, NR2C2AP, FTSJ1, HNMT, SLC7A1, DKK3, ALDH4A1, FBXO8, FAM171A2, H1-2, FUCA1, IFI27L2, TRIM4, PEX11B, TGDS, NDUFS7, LRATD1, DUSP7, B4GALNT1, NEK9, DAD1, COX16, NUP93, DCTD, PPT1, FFAR4, DALRD3, RBCK1, GFOD2, TOLLIP, FAM228B, PTH1R, TPI1, RTL8A, BRINP2, CAMSAP1, ATXN7L3B, NUP188, BLCAP, RPL24, MTHFD2, COMTD1, FAM174B, DAGLA, CDC42BPB, ABHD1, SLC27A4, LACTB2, ADAM19, TRAF1, LRRC4, ME3, RPS12, TMEM98, ACSF2, PAK5, PIN1, ARL6IP6, MT3, PCDHA6, ATP13A2, BRD7, SSNA1, RBL1, VPS33B, CLIC4, VAMP3, TATDN3, APBB1IP, HCFC1R1, LRRC14, CACNA1E, WIPF3, RAB11FIP5, ZNF487, SKIC8, FAM50A, ALDH2, ROM1, OTX1, MLIP, CA10, SCP2, PARD3, ATP1A4, DNAI1, HSPD1, NPFF, MBD3, PRR7, TSPO, RENBP, GOT1, CFAP53, NOAZFP, ENO2, NACA, HIPK4, CARD14, FGF11, TMEM170A, LHX6, PTCD3, CLPTM1L, CDKN2AIP, KNOP1, PCBD1, TOX4, CDC42EP3, ZNF524, RTL10, TPD52L1, MAMDC4, RCE1, ANAPC16, SLC9A1, KCNS1, TMEM231, CCS, SUOX, FBXO34, HYPK, NMI, SLITRK5, LARP7, USF2, RPL18, SYNGR1, MYOT, CTNNAL1, EHD3, SLC25A17, GAS7, RCVRN, TM9SF2, PAAF1, ABCA1, ETFRF1, AP3B1, PHACTR4, TIMMDC1, ZMYM5, MAPKAP1, RGCC, PALM, MAP3K10, SIGIRR, GMPR, TMEM198, TAF1B, GPS1, AJAP1
Column: pbio.1002558.s003.txt--Ensembl_ID

Genes (1736): SGF29, ELAPOR1, PIGW, GNS, ITPR2, UCHL1, LRTM2, GAP43, MAGOHB, ZNF404, KIAA0319, IQCE, PLVAP, TPI1, C11orf87, EVC2, MIER1, KEAP1, ARFGAP2, PAXX, ARSJ, DKK3, VPS33B, MANEAL, KXD1, SUSD4, WASF1, MAPKAP1, RAP2B, CHPT1, ECI2, ALAS1, MICOS10, RAB3A, SLC11A1, TMEM62, AGBL4, DYNC1H1, SNAPIN, PCSK2, YWHAH, CAMK1G, SSH3, TEDC1, USF2, MTUS1, DEPDC5, ZNF689, PLBD2, RGMB, MRPS23, AP1M1, ATP6V1A, FAM241B, MOSPD3, C1orf56, IP6K1, TMEM130, NACA2, NME3, ITGB2, ARF5, PLCE1, GPR35, NRSN2, VPS53, GCK, TMED6, H2AC6, MRPL40, HAT1, CSRP2, CWF19L2, SLC25A41, SLC2A5, TPD52L1, SMARCC1, BRINP2, RPSA, TIMM9, MCRIP1, ATP6V1B2, PHAF1, MTMR14, RPS24, RNF19B, PIGF, CAMK1D, CEBPZ, OSCP1, PVR, CBLN4, PHPT1, HMGXB3, ELF2, MRPL1, PNMA8A, LRFN2, ABLIM2, ZNF524, TIMM50, LDHA, N4BP2, VPS33A, SLC8A2, ETNPPL, KCNJ12, CD44, ACTR1A, TSPYL5, RPS20, KCNA6, SERTAD3, ZNF326, ABHD14B, LZIC, RTL8A, CDK2AP2, ABHD5, SLC25A17, TOX4, RPL18, TRIM4, PPP3CB, SLITRK5, TAGLN3, IARS1, SPMIP6, FAM131A, ASF1A, ABCA1, TST, NSMCE4A, FTSJ1, GPSM1, GKAP1, FTH1, RIMKLA, MTERF2, ATP6V0E1, KIAA1549L, SCAMP5, MRO, GLT1D1, UQCC1, MRNIP, SNIP1, UCK2, BBOX1, TMEM42, BDH2, ADAMTS8, AMBRA1, CHMP7, SLC1A1, SLC12A6, ADGRL1, MARCHF4, ABCC1, SVOP, FBXO34, SFXN1, FYCO1, PNMA2, TBC1D24, GABBR2, ZNF580, PSEN2, MYO15B, CRY2, CD300A, ZNF324, SOCS6, SLC45A1, RBM14, TCEAL9, TMEM63B, AXIN1, VWA5A, SAYSD1, PCDH8, COX16, HNRNPA2B1, STX1B, TBCK, ZNF274, ZNF383, DISP2, ESD, RPL15, ADCY9, KIAA0930, ERBIN, ACOT7, TMOD1, METTL25B, EXOSC8, CCDC124, NMNAT2, VTI1B, MORN4, DGCR6L, MICU2, LYPLAL1, BTN3A1, DRAM2, CAPNS1, FOXK2, LSM14A, PSMD3, RRAGA, CTU1, CABLES1, ZFP64, FAM234B, CARHSP1, RAB35, ZDHHC14, TFPT, ZFAND6, HMBS, ENTPD6, RTP1, PPM1H, ASCC3, WNT10A, EEF1D, SSR3, CDKN2C, THOC1, GTF3C1, CTSB, IFI16, RHOBTB2, ZNF691, GPAT2, FAIM2, PRMT8, NME1, MANSC1, TRMO, RPL31, CWF19L1, PAN2, RTL8B, FNDC9, RPL28, PTDSS2, GOT2, INTS12, AHNAK2, WDR5B, SLC25A3, MT3, TSPO, UCK1, SIRAL1, POLR2J, PTPRN, PRDX1, MAML2, MYOT, AACS, ICE2, CHST2, YTHDF2, RASGEF1A, MAP7D2, LHX6, CCDC50, BOLA2B, DOCK1, GAS7, RNF25, HSPE1, PLEKHM2, DUSP3, PKP4, MAPK13, NDFIP1, SLC39A9, NELFB, TCERG1L, CXADR, MAGED1, RBFOX3, HPCA, PPP2R5D, ATP6AP1, CCDC85A, PLXNB3, WDR59, MELTF, PRIMPOL, AP3D1, DNAJC11, DIMT1, ATPAF2, TRIM35, ITPR1, VPS39, SYTL1, CDC42BPB, MAPK3, SON, MIEN1, FAM117A, NUDT18, THADA, BSCL2, RPL24, SYT13, SIN3A, DIPK1B, NRN1, MTMR4, SLC7A4, NDN, U2AF1, SLC6A7, HK1, MRPL37, CTIF, ELMOD1, ZKSCAN8, RBBP8, PIANP, HSF1, CCAR2, CCDC59, TMEM38A, SIRT1, MAN2B2, FBXO31, PPME1, RNF187, CYP2J2, H2BC5, TRPV1, PDE9A, RPS11, NPFF, CIB1, ADHFE1, OTX1, WDR55, MPLKIP, AIDA, SLC38A7, SNX6, CC2D2A, FREM3, NUP188, KCND3, FYN, GSR, PFKP, RRP15, HSD17B4, PFKFB4, RPSA2, RPL23, SORCS3, ZNF670, KDM4A, MYH14, HEPN1, FBXW4, TPRG1L, PI4KA, GNAZ, AP1S1, ABCG4, CTRL, MRAP2, RASGRF1, LPCAT1, GLI1, CCDC159, P4HA1, TSC22D1, NUDT5, GANAB, UBTD1, DDIT3, PRKD3, ST7, PDE1B, STXBP1, SIPA1, SPRYD3, KNOP1, CDKN2AIP, PALM, HNRNPA0, PCBP4, ZNF706, FXR1, NRG3, NETO2, POM121C, SLC27A4, RPS19, GPR83, EMC2, FAM174C, CADPS, MZF1, HSPA12A, MPV17, MGST1, C4orf50, FGF14, DIRAS1, PRKD1, ACADVL, ZNF771, ADAMTSL5, PEX11B, DEXI, SPP1, POLR2I, TMEM98, CACNG3, MPRIP, HK2, NUDCD3, UNG, NACA, TIAM1, PPP5C, APLP2, GALNT18, STOX1, DNAJC4, LIAT1, ZFAT, HYOU1, VAMP2, CDH20, HLA-C, C5orf22, PTMA, PNPLA8, COPG1, SEC23IP, KCNC1, PLOD3, RIDA, RPL4, PCDH18, C2orf81, TBC1D17, ZNF444, RNF144B, CFAP91, ALOX5, DYNLL2, DIAPH1, PACS2, HIPK4, MRPL33, CDK18, CRYL1, POLE4, ZNF205, ZIC5, ARAP1, SATL1, CPSF4L, PTCD3, NOS2, B4GALNT1, ATP2B3, MSI1, SMARCC2, PNMA3, PYROXD2, MTHFD2, PAK1, PPP1R16A, CYBB, PDPN, VAMP4, FFAR4, MADD, FAM184A, MYOM1, SLC25A39, HCN1, KLHL29, VMP1, ZBTB47, JUP, GPRIN1, GABPB2, PRKDC, EAF1, RUNDC1, CHRAC1, FDXR, SHARPIN, MTMR10, CIAPIN1, SNAP23, HIGD1B, MCM4, TFEB, RIMS3, MGAT4B, SV2A, LPAR6, GPS1, ZNF554, DHRS7B, PFDN2, MEAF6, RBM3, JOSD1, TNC, HAUS5, HMGB2, MZT1, COPS7A, RPL13, VXN, GNA12, JPT1, CDH13, HAUS6, OLFM1, ATP13A2, POMP, CX3CL1, MID1IP1, PLPP4, ASPHD1, RELB, RFLNB, PROCA1, FABP5, SNAP47, ATP1A1, CRYBB1, ATP6AP2, ITPK1, GGA1, MPST, ACLY, CACNB1, RAB36, YARS1, PGK1, ZFYVE21, IFI30, LHX2, HMG20B, RPS12, METTL13, KBTBD7, LINGO1, FHOD3, CHDH, TPT1, CCDC154, IL17D, PCBD1, MGARP, NUP37, RAPGEF3, SLC17A7, RBM28, VCP, TTLL12, ZMYM5, HTR6, MAP2K1, PKNOX2, ENSA, DRC10, CNNM1, KIAA0513, PCNA, EHD3, CPNE1, LYAR, DTX4, MAST4, VSTM2L, RCE1, CIMAP1B, MLLT6, PLIN5, CPT2, ASB3, ATP1B3, TMCC2, ASB8, FAM149B1, PIR, ETS2, HEPACAM, ABCF1, SUGT1, IQSEC2, CUX2, PRR7, DCXR, PDGFC, PTK2B, LRRC20, HDAC1, PPDPF, SULT4A1, VSTM2A, TMEM150A, BFAR, TMEM177, METAP2, GPX3, VRK2, NR2C2AP, PTPA, TSPYL1, TNFRSF21, ENO2, COTL1, ALG1, SV2B, KCNB2, PCDHAC2, FAM135B, PRSS54, PIK3AP1, ZNF438, SH3PXD2A, TATDN3, TCEA1, VPS37B, TLN2, SH3BGR, SLC16A9, CACNA1E, CMTR2, ROM1, GPR137, NR2F6, MAEA, GNMT, LACTB2, HLA-DRB5, ZNF844, NOL7, PLCG1, CAMKK2, RIMBP2, TM9SF4, HIP1R, HIF3A, RPL12, LPAR1, NFKBIB, RNF41, DRP2, RBM4B, NAT10, MXI1, EPB41L3, PCDH19, TTC39C, EVI2B, PHACTR4, DUSP7, ALKBH7, BRCA1, TMC8, ANKRD40, ZNF672, NDP, ATXN7L3B, STAG2, THAP8, RABGGTB, DLG3, DRG2, HNMT, SYP, CMTR1, TOR1A, PCDHA2, SEPHS2, SPINT2, BTN3A3, REPIN1, MTCL1, ANO6, APPL2, PRPF38B, AVEN, PDCL, HADHB, OPN3, TMEM35A, SAMSN1, CARS2, CA10, SRP14, CGRRF1, RPS8, PLEKHB1, RAI14, PHYHIP, PRDM2, SCN5A, ZCCHC7, SAR1B, SLC25A44, SCUBE1, PAM, AMIGO1, MAP4, SERF2, CHRM1, RWDD1, FRY, ZNF768, CLCN6, PABPC3, CACTIN, MORC4, IFI6, SCRIB, SLC9A1, BTN3A2, MTMR1, WSCD2, SIGIRR, SCN8A, RARG, CARD14, ASPDH, ATG4C, MAPK8IP3, ACSS3, LHPP, LARS2, CEP104, FIGN, CTXN1, CTPS1, AIP, CNOT6L, SDF2L1, ABCF2, GSK3A, MFSD8, CWC27, XRCC6, F7, SGPP2, SPART, RFTN2, GMNN, PPM1G, LYN, HEBP2, MRPL19, CEP68, PDXP, SAMD9L, KPTN, ZNF766, VARS1, VIRMA, FAM89B, SPEN, ZNF497, NOAZFP, DOCK3, LLGL1, PCDH1, HPS6, SRPRA, TSPAN9, CELF5, DECR1, CKAP4, RUBCN, EPB41L4B, INA, DGCR2, ZFTRAF1, MEGF8, ARF3, CLCN2, LDHD, NUP93, MPPED1, PNMA8B, DCAF13, METTL26, PAAF1, MITD1, PHRF1, ATP5F1B, DAD1, CRMP1, C1QTNF3, PRR14, STXBP3, TMEM176A, ESYT1, PTPN13, LTO1, CBLB, NMNAT3, NRBP1, MCRIP2, RFXANK, PSME2, ACTL6A, NECAP2, EMC1, HERPUD2, CD99L2, MTURN, VAMP3, FSTL4, ABHD16A, RAB11FIP4, QKI, SCG5, GPC2, ACTR3B, RRP36, ENTPD3, RTRAF, PARP4, NWD1, FTL, RNPEPL1, ZHX2, GLYR1, IGSF10, PGBD5, WIPF3, HARS1, RAB29, ABHD17A, SPG11, ST6GAL1, RILPL1, ZNF692, UFC1, KCTD18, YKT6, SLC25A43, LRRTM4, EMX2, MSH6, HLA-B, ADD2, INKA2, SMAP2, LNX1, SYNGR1, DNASE1L2, MLLT11, SLC39A11, AGPAT1, PPP1R11, PNMT, PHB1, CLN5, KCTD1, AP2M1, ARHGEF11, TM9SF2, CRYM, SPTBN2, HPS3, ADAMTSL1, SLC25A34, SLC37A3, PODXL2, GPI, SLITRK4, PCDHA9, RAB6B, FBLN7, AAGAB, FUCA1, NNMT, VEGFB, EXTL1, TYW2, PDE2A, FNTA, XPO7, GNPTG, NDRG4, TOPORS, NEFM, NECAP1, RUNX2, CFAP90, FARSA, SPTB, PCYOX1, LRATD1, DDX24, ASPRV1, FBXW9, CAMKMT, MXD4, KALRN, USP5, CORO2B, YRDC, TACC2, CETN3, PCDHA6, GNL3, ZNHIT1, MTOR, DZIP1, PSMG1, UBE2O, TESPA1, NPRL3, OSBPL11, PFDN5, FOXJ2, MLIP, RHBDL2, TMEM54, CWC25, ADARB1, RGCC, INO80E, MANF, SHISA9, MRTO4, BLOC1S3, RPL23A, RANBP3L, PARD3, TGDS, IWS1, ESF1, TDRD3, UBXN10, PAQR6, TAF4, ATCAY, RPL30, CDK5, SEPTIN6, TCAF1, SWI5, EED, QTRT2, CNEP1R1, FRAS1, PPP2R1A, BANF1, SLC25A4, RPL6, NR2E1, ACADS, PPP1R13L, HNRNPH3, DVL1, RBM39, PIN1, SCAMP2, PIGS, LLPH, MCHR2, AP3B1, BCAS1, TMEM79, GNPDA1, C12orf75, OST4, SMCO4, EPHA5, PDCD11, TRIM21, DHRS1, NOP2, SNX5, TMEM69, SLC6A17, SKIC8, ZNF267, NKX2-2, ATRN, CAMKK1, EIF3H, FEN1, SOD2, AP5S1, EIF4EBP3, ADPRM, EIF3E, UBL4A, MYO10, VPS26B, JOSD2, PRPF19, EPHX1, HCFC1R1, NRN1L, NASP, TM2D2, RAB11FIP5, CAMSAP1, TMUB1, DHX32, CTNNAL1, RPL11, EXO5, EDC3, ENC1, ECD, HSPBP1, ZSWIM9, RPRM, SYNGR3, TRIM32, TGFB3, DYNC1I1, BCCIP, SOAT1, NTSR2, NDRG3, PTPRC, SOS2, VEZF1, CREB3L1, ZNF688, TMEM248, CREB3, SEZ6L, MATN2, PHACTR3, MVD, PARM1, OSBPL10, LARP7, BABAM2, PKM, CIAO1, CHSY3, PP2D1, RIOK2, RPS3A, PLXNA2, HYPK, ANKRD42, SLC14A1, FRMPD2, HIBCH, ODAD3, EIF5B, BRPF3, GET4, ZNF140, LGMN, TSC22D4, ICMT, SPR, HDDC2, MMP24, SMARCA2, IFI27L2, PPP1CC, ACSL3, PTPRO, CFDP1, CDC42EP3, MLF2, STON2, SNRK, PGAM5, PREP, ZNF415, WDR74, SEC23A, DCTD, IGIP, TRIM8, STK17A, SMARCA4, GDPD2, RPF1, IFT25, JAK1, STBD1, UBE3C, EMC6, TUBB2A, SYNGAP1, MESP2, DDAH2, GLOD4, PITPNA, XKR8, CALCOCO2, LMBR1, RPL32, STYX, WBP1, DAGLA, TTLL4, ZNF579, ALDH4A1, MEF2D, LIX1L, SLC2A3, PUM1, SCP2, PHF11, RENBP, RBL1, PGLS, SYBU, ALG8, ECHDC2, TERF2, CLPTM1L, STYXL1, KIF3C, PSPC1, FAM43B, ARF1, ZNF577, FEZF2, RNF26, USP40, ZNF511, GALK2, GPSM2, BGLAP, FAM174B, CBX7, SUPT20H, MSRB2, FAH, ACACB, EXOC3, RHOBTB3, CAPS, SOX15, ERN1, AKT2, EPN2, SYT7, GNG5, NAPA, TGFBR1, FBXL19, COMT, TLR1, ANKRD39, LRRC4, ZNF467, ARPC4-TTLL3, GBF1, TRIP6, PATJ, FIZ1, PNPT1, GOT1, PGP, MCOLN1, PEX2, GPR179, POLR2A, TPBG, UBE2M, EXTL3, HNRNPF, NUDCD2, ITGAX, RGS6, LRRCC1, TRAF3IP3, TMEM132D, MDH2, TYK2, CGN, RPL37A, THSD7A, SMC3, ASPHD2, KIF13A, CCDC157, TESC, ZMYND12, PCDHA12, AAAS, ATG9A, N4BP3, PTPRF, SERP1, ARFGAP3, CS, LHFPL4, RNF145, RGL2, MYBPC1, MCM7, TAF10, BLCAP, NT5DC2, LZTS2, SLIT2, DMWD, NPTXR, IMMT, CSMD1, FAXC, SLC27A1, INTS4, AMPH, RBCK1, MSANTD2, RPL36AL, CD86, SH3GLB1, TIMMDC1, SMARCD3, RETREG2, ADPGK, POLR1D, RPS14, C8orf82, IGSF3, PHETA1, KLHDC3, CFAP53, DLGAP2, DALRD3, B4GALT5, TMEM179, REEP1, ST8SIA5, SGMS2, TJP3, CBLN2, PIP4K2C, APBA1, JADE1, MEX3D, LMO4, IDH3B, IPO9, TCTN1, LAMB1, SLC48A1, MTIF3, ADAM19, GAS2L1, NENF, ADAM23, DDOST, THY1, ATG16L1, RPS3, APMAP, SLC12A5, DDB1, CHRNB2, LRRC73, TBC1D8, EMID1, S100A1, SSNA1, CHAF1A, PCED1A, SUOX, LANCL2, RPS6, XRCC3, SNUPN, SLC25A1, STARD10, PIBF1, UNC5A, TMEM127, MTHFD1L, HRH2, ABCD4, TMEM198, MAD2L1BP, EGLN3, ADAR, NFX1, ZFAND4, C1orf122, FAAP20, BLM, AFG3L2, RABIF, HSPBAP1, RTL10, AMFR, RAB41, TCF3, SLC60A1, ASH2L, SLC29A1, ANXA6, QRICH1, RCAN2, GABRD, HNRNPC, ATP1A4, NUP107, C2CD2L, CKAP2, IQGAP3, KIF5B, CIB2, DNAJA3, CCDC184, CTNNA1, ZBTB45, PPIL6, ZNF487, GEMIN4, MBD3, TBL1X, MIS18BP1, ADGRB2, PHGDH, GRIN2A, TMEM150C, SMAD3, TADA2A, CECR2, DNAI1, CLEC2L, POLD2, SPCS2, SP110, ITGA3, TMEM231, NPTN, MGME1, RNF181, PTN, KTN1, GBP3, CCS, DNASE1L1, ZNF548, ACAA2, FAIM, SLC7A1, FAM50A, NFE2L2, PAK5, TAFA1, FAM131C, FAM107A, SPACDR, LRFN4, SERINC3, GON4L, GORASP2, THTPA, C20orf96, PLXNA1, NDUFS7, ZNF696, SEZ6, FGF1, BRD7, XPNPEP1, MAZ, ATP2A2, CHST15, NDUFAF3, PPT1, CCDC177, RPL19, GCDH, MNDA, PTP4A2, ZMAT5, FLOT2, ZNF181, BAZ1A, PRTFDC1, NTNG2, PTDSS1, STK24, EFS, ISOC2, ANXA5, DPP6, ATP6V0A1, ETFRF1, ZNF512, TAF1B, NEK9, C1orf216, MEF2B, NDUFS2, SHC4, HNRNPU, TBC1D9, ME3, COMTD1, SLCO2A1, IRF3, NPL, AATF, MRPL51, RPL35, RTN1, UQCRC1, DDX19A, BEX1, PARVG, MAMSTR, SLC35E1, RGN, CWC22, MTRES1, DLGAP1, CHGB, MGAT3, KCNS1, CLIC4, HSPD1, DUS4L, TREX1, DCAF12L2, PHF19, DOK1, TECPR1, VDAC1, DPH5, ETFDH, DUSP16, TMEM170A, TRIM41, DLK2, SOWAHB, TJAP1, PRPF8, TCF25, WNK2, ZNF431, DUSP18, LRRTM1, PCDHB2, PCNX4, CACFD1, CTDSP1, NAP1L4, ALDH7A1, SALL1, PRX, CLSTN1, MRAS, B3GALT6, ABHD1, MEIS1, ERO1A, ADD3, ASCC2, SPAG16, RHOV, SFT2D1, ZBED8, ALDH2, CELSR2, SCN3B, POP5, NLGN2, RCVRN, GALNT11, NEK1, FRAT2, BTN2A2, SLC25A12, KCNJ3, IFRD1, MTSS2, ADAM28, RBFOX1, GRAMD2B, GRIK5, PRKACA, COQ8B, H1-2, ASTN1, MOCS3, KPNA6, KLHL35, ZCCHC24, MBP, B2M, KAT7, SNTA1, GRTP1, PHF21A, CADM3, RPS9, TP53INP2, ATP6V0D1, NGEF, EEF1G, CERK, MARCHF9, DMPK, FITM2, ANP32B, WARS1, ABCA3, FAM181B, RPL14, AASDH, WIZ, RPS25, SMOX, PADI2, CLSTN3, RPL5, CARD9, PCYOX1L, RAB9A, APP, MDH1, FAM171A2, PTGFRN, SLC25A14, FMO5, SAE1, TMX4, DNAJB4, NR3C2, GALNT14, FHL2, PTGES2, ZCWPW1, PCBD2, OCRL, NFATC3, RBIS, EIF2AK2, FGF11, RPUSD4, GPRASP2, COX20, MARCKSL1, MKLN1, DENND2A, SLITRK1, AMER3, SLC5A6, GP1BB, SERTM1, GALNT17, ADGRD1, TMEM219, DCTN1, TCEAL3, RPS27L, HDAC5, MAP4K4, UCP2, THRA, CIAO2B, PRPF3, SLC16A14, RPL27A, ZNF350, SLC2A4RG, GDI1, ARHGAP44, ZNF561, GABRG2, ATP9A, SH3BGRL3, DNAJC16, DTYMK, GTF3C6, DDX59, NUDT3, SLC7A9, DLX2, SNRNP200, IZUMO4, FUZ, ACTR1B, LETM2, HSPB1, SARDH, KIF16B, APBA2, PBX3, MON1B, CRISPLD1, AJAP1, FAU, HIPK2, TMEM176B, CYFIP2, KATNAL2, SERINC4, ELP4, PDPR, SAP30, CCNG1, SLC25A32, NT5C2, C6orf136, H2BC21, MARCHF11, CEP152, GFOD2, DACT3, SCRG1, TIGD7, SMPD3, TBX6, GABARAPL1, ACTMAP, PAPOLA, CLMN, PRKCB, OTUB1, EEF2K, ACOT4, DNAJC14, TOMM7, TMEM218, TSPAN14, DNALI1, ATP1A3, OLR1, GMPR, DNAJC1, DDR2, HMOX1, DHDDS, APBB1IP, WBP11, ACOT13, MRPS27, MAP3K10, NDRG2, OFD1, CSF3R, SUSD5, TMEM80, ROBO3, ZNF394, RHOJ, LARGE1, BCAT2, MKRN1, TCAP, APBB3, ZFYVE27, RASL11B, ANAPC16, ACVR1B, MAMDC4, ZNF584, IRF2, AREL1, IL17RC, CDC14B, NIFK, TBC1D22B, PNMA1, DYNC2I2, SAMD1, RPLP1, ENOX2, AGER, RPS15, ATG3, TCFL5, TOLLIP, POLR3A, FANCL, MARK2, CUTC, DNAJC5, KLF15, SLC8A3, CAPN5, S100B, C2orf76, APBA3, CCDC88B, RPS27A, TLR4, CHMP4A, NFYA, ZNF146, CALM3, FOXP1, CCDC18, HGSNAT, SIRT2, ACSF2, AP2A2, LRRC14, KIF1C, CUZD1, TSPYL4, PTH1R, MYT1L, PRC1, NMI, FBXO8, NVL, ADCY1, TENT4A, PTPN5, RIT1, TRAF1, SLC38A12, ARL6IP6, SLC11A2, CTNS, MTCH1
Column: pbio.1002558.s003.txt--HGNC_ID

Paper: PMC5042529
